Gene lists read by software from the paper's tables and supplementary files (Rummagene). Names were converted to human gene symbols, whatever the organism studied; row order is not kept.

Genes (8): RB1, RBL1, LIN54, LIN37, MYBL2, LIN9, FOXM1, LIN52
Column: 41598_2021_Article_1012.nxml--Target
Caption: FOXM1B-MYBLIN9LIN37LIN52LIN54RB1pRBS780p107p130

Genes (628): GPATCH4, RBBP9, HMGB3, ANP32E, BRCA2, NUP58, RUMY2, CD302, SMG1, ATXN1L, ORC1, HAS2, APOBEC3A, ABHD13, PANK2, RBBP4, FANCI, ORC6, SSRP1, PATZ1, EEF1AKMT2, TRIM59, CPNE2, SRSF3, NUP88, FAM76B, CENPV, RNF138, MYBL2, TBC1D31, PAK1IP1, NUF2, NCAPG, MTMR6, KIF13A, RBL1, CDC25C, CDC20, TRA2B, NOP16, C17orf75, HMMR, PPIA, HMGB2, GSPT1, COL10A1, KDM4D, AFAP1L1, INCENP, QKI, DTL, H1-10, RIF1, EMP2, RBMX, BIRC5, PDS5B, UBAP2L, USP24, CEP68, H3-3B, CTDSPL2, CCNA2, PPP2CA, EFNB3, CENPA, INO80E, PA2G4, KNTC1, TCF4, GINS1, FTSJ1, BCL2L12, CENPW, C8orf88, CKS1B, AURKB, MAD2L1, PPP1R18, RRP15, ZNF689, SPATS2L, EP300, POLR1E, POLR3G, NCAPH, BORA, UHRF1, H2AZ2, UBE2K, SMARCB1, ABCE1, MTMR2, DDX46, H2AX, CXCL12, TMEM87A, RFC5, MRTO4, WDR76, ALG10B, PHACTR4, GTF2H2C, WBP11, ARMC8, LYAR, TRIP13, KHDRBS1, DCK, ALG13, CCNF, CAPN15, MASTL, PBRM1, RP9, E2F8, DBF4, CIP2A, MDM4, EEIG2, HOXA7, TPM1, SYNE3, HNRNPUL1, MPHOSPH9, TSR1, CHD1, HSPA14, CDC7, ID2, PRC1, NREP, NUDCD2, WDR20, ALYREF, AMMECR1, RCAN3, TRAIP, COMMD2, CDCA2, SAV1, STIL, TMEM43, RHNO1, PSMB2, MELK, CTCF, CCDC150, LRR1, ARL6IP1, ALKBH3, SKA3, MCM2, DENND6A, SRSF2, GEN1, EPHA5, TERF2, ZNF655, SPC24, NUP155, IFT56, PARPBP, EIF2AK4, PURB, NSD2, C8orf33, PTBP2, TNFRSF19, KCTD3, RNFT2, MAPK8, ATP5F1E, TMEM65, FUS, SKA2, EBAG9, HNRNPH3, THEM4, DLX2, KMT5B, CCDC138, UTP15, BNC1, HMGXB4, MAP3K2, COX20, CENPE, KNSTRN, MRPL42, KIF14, LSM14A, BARD1, SLC36A4, NUP160, SNRPB, ASPM, DDIAS, TOX, EPHB1, SYNCRIP, F2R, HNRNPD, DPYD, HMGN5, KIF11, BRCA1, HNRNPDL, TCOF1, EIF4E, SMARCA4, PRXL2C, TFDP1, AIFM2, PSRC1, ZNF639, CENPH, SKA1, TAF5L, RFLNB, SYNJ2, PPP1CC, GMNN, FAM241A, TM4SF1, SNRNP200, USP1, KIFC1, TROAP, RBM15, KIF20B, TACC3, BUB3, KIF2C, CENPO, DDX39A, MED4, CKAP5, EBNA1BP2, NGEF, NDC80, YEATS4, PRPF31, PNPT1, SENP1, TEAD1, UBE2T, SLK, PPTC7, SETD2, MTFR2, TOP2A, SPC25, CPAP, RTN4IP1, NHLRC2, TMED3, SIN3A, DHX33, CBX5, CTSC, PDSS1, MTF2, RRM1, MMP16, SPAG5, SCLT1, RBM8A, SUV39H1, DIAPH3, CHCHD2, SMC4, NDUFAF6, ABCF2, SLC43A3, MIF4GD, CDCA3, AHNAK, ZCCHC14, FOXF2, FKBP5, CENPL, PARP1, APPL1, CENPM, PGBD1, RIMKLB, TUBD1, TNFRSF11A, TUBGCP3, CHN1, ZBTB10, API5, TPX2, CSNK2A2, TDP1, RFC3, NEK2, ZBTB24, EZH2, ZWINT, MCM8, PAFAH1B3, CKAP2L, TMPO, TTF2, TWIST1, ZNF22, PRMT3, PDIK1L, EPC1, MCM7, FOXM1, KIF22, BRIP1, ODC1, CCDC59, ITCH, HDGFL3, TEAD4, PUS7, SMC2, CDC45, ESCO2, ELOVL2, NCAPG2, PER3, RALBP1, RBIS, DLX1, ETS1, TNC, TCF19, LRRC58, THAP12, DBF4B, RAD51AP1, CDT1, PSMD11, GTSE1, CCDC88A, NUFIP1, LIN9, NUB1, MTHFD2L, MKI67, DUSP12, PLK4, RFC4, HNRNPA3, SNX5, CDKN2C, RAD51, NSMCE4A, ZBTB2, CEP152, EXOSC2, NUDT3, COQ2, FBXO5, PRR11, CENPI, GEMIN2, RPL39L, BLM, H4C3, SFPQ, ZNF26, UBE2V2, NUP62, NR1D1, TTK, GUF1, SHISAL1, CEP57, CUL2, HMGB1, PER2, TK1, KIF23, C18orf54, NIP7, PTBP1, PPP1R15B, NUCKS1, CCDC34, CENPU, MAGOH, CDC25B, SLC6A15, BICD1, DUS4L, OIP5, HELLS, STMN1, MZT1, KIF15, DEPDC1, PLPP3, FANCE, ECT2, PPIH, PBK, SEPHS1, RAD21, HIRIP3, ZWILCH, DDX21, ATP23, HS3ST3A1, SMPD4, ARHGAP11A, UTP20, ASF1B, RAD18, GLI3, DNAJC9, PIMREG, GINS4, UCP2, CCNB2, NRAS, HJURP, LBR, SAPCD2, NUP107, SNRPA, CDK1, NEURL1B, DPH6, LTAP1, RACGAP1, MED6, PTTG1, EXO1, BUB1, NUP54, COQ3, PHF19, TAF9B, ID1, PCM1, RALGPS2, CBX3, YTHDC1, DNA2, CENPN, LCORL, ARHGAP11B, CDKN3, SHCBP1, ARHGAP19, CCNB1, SLC25A13, ARL6IP6, HASPIN, SUV39H2, MRPS18B, C4orf46, CEP55, NUP188, ANKRD13C, GAS2L3, HAUS1, ENOSF1, MIS18A, VRK1, UBE2C, KIF4A, AGAP1, TSLIG3B, NUP205, KNL1, DTYMK, SPDL1, DDX18, NDC1, IQGAP3, MIS18BP1, MNS1, SMC3, EXOSC9, U2SURP, TCF12, LRRC34, NRF1, COL15A1, KLHL7, SGO1, ATAD2, LMO4, CCDC86, CIT, SOCS3, CELF1, FBL, CCDC18, SACK1D, CREBZF, AGPAT5, JADE1, GFM1, LUC7L3, PDS5A, NASP, GINS2, NCAPD2, HAUS2, GART, TAF5, CNTLN, METAP2, KLF2, PSIP1, H1-0, EXOSC8, DAZAP1, COLEC12, ANLN, LARP1B, ALS2, ESPL1, PPP4R3B, KIF20A, CEP128, HAUS8, MCM4, POMK, TSEN15, ANKHD1, SUN2, GSTCD, ARID1A, DCPS, EXOSC10, MCM10, NAF1, HNRNPM, NUDT21, TMEM70, ANP32A, TAF4B, MBNL3, GINS3, FIP1L1, NEIL3, CHEK1, SLC8A1, RBM12, FANCD2, TCERG1, ING3, ERCC6L, PCGF6, POLQ, SGO2, NOL12, CDC25A, TRMT5, SDAD1, HNRNPH1, PDCD2L, RNF126, BEND7, SIRT1, CKAP2, CEP20, PCLAF, UNK, ASXL1, SOCS6, N4BP2, VANGL1, RAD54B, NMU, EML4, HOXA3, USP13, POLE2, C6orf62, CMSS1, LMNB1, EWSR1, TFAM, GPSM2, TOMM40, SNRPD1, KIF18B, RRM2, CENPF, FIGNL1, CENPQ, CDCA8, AFG2A, LMNB2, LY6K, ZNF280D, BUB1B, CDCA5, CACYBP, ILF3, SEH1L, TRMU, NSD3, RCC1, NHSL1, WDR35, QSER1, CENPK, NOLC1, NEGR1, G3BP1, DKC1, AURKA, CHAF1A, DLGAP5, NEK3, PLK1, R3HCC1, KIF18A, ALG10, S100A10, POGK, BCCIP, DEPDC1B, NUP35, PFAS, MAPKAPK5
Column: 41598_2021_1012_MOESM2_ESM.xlsx-Supplementary_Table_1-Supplementary_Table_1
Caption: of p53 target genes, whereas expression of target genes of the DREAM, RB-E2F, and MMB-FOXM**1**  Supplementary Table 1

Genes (630): PPP2CA, CBX3, SHCBP1, PARPBP, RBL1, DENND6A, NSD3, TSEN15, BNC1, PDSS1, SNRPA, H1-0, MZT1, ZNF26, NUP88, CENPA, CENPF, EML4, CDCA5, LMNB2, HNRNPD, PFAS, TBC1D31, IFT56, RFC4, EXOSC9, MASTL, EEIG2, RBM12, SCLT1, UTP20, SMARCA4, WDR35, SYNJ2, NAF1, MCM8, MNS1, RFC5, EP300, PHACTR4, MCM7, PRC1, FBXO5, ATAD2, MTF2, CTCF, POLQ, SKA1, CENPV, PCLAF, GINS1, USP1, MCM4, TUBD1, DEPDC1, POLE2, MIS18BP1, EWSR1, PANK2, DBF4, CACYBP, ZBTB24, E2F8, NIP7, HMGB3, CHEK1, GFM1, INCENP, CENPN, DIAPH3, CENPU, TAF4B, RBIS, TCF4, API5, MAPK8, COQ3, BICD1, ERCC6L, NUP62, ARL6IP6, CREBZF, ANP32E, AURKB, GART, ECT2, AURKA, CDC25B, YEATS4, CUL2, SPATS2L, RAD51AP1, SPAG5, CD302, CKS1B, CDKN2C, KCTD3, PER3, NMU, ELOVL2, SEH1L, THEM4, MRPS18B, CXCL12, NEGR1, FANCE, CENPI, UBE2V2, KLF2, ETS1, APPL1, CENPH, QSER1, NUB1, TSLIG3B, PCM1, NUP205, FOXM1, RNF138, FANCD2, FIGNL1, SMPD4, PARP1, PAFAH1B3, ASF1B, RBM8A, ASPM, KIF23, TOX, CAPN15, COL15A1, AFAP1L1, MCM2, MED4, TOP2A, ASXL1, NUCKS1, AFG2A, HNRNPH3, LCORL, DDX21, ESPL1, LSM14A, CEP20, HIRIP3, PSRC1, NEURL1B, LMO4, SEPHS1, NCAPH, QKI, ARMC8, EIF4E, SACK1D, NCAPG2, EBAG9, EZH2, UTP15, FKBP5, CEP152, BUB3, SMARCB1, CHCHD2, PDS5A, CTSC, GEMIN2, EEF1AKMT2, C18orf54, EIF2AK4, MMP16, TNFRSF19, NUDCD2, ZWINT, MAD2L1, KDM4D, AGAP1, SYNCRIP, SIN3A, ARHGAP11A, CENPW, PPP4R3B, HNRNPUL1, ZNF689, NSD2, PPTC7, NUP58, SDAD1, PDCD2L, ALKBH3, EMP2, CCDC150, HNRNPR, CDCA8, TTK, CDCA2, KIF15, DTL, NEK2, NDUFAF6, HNRNPH1, HNRNPM, ATP23, SFPQ, RRM1, USP24, H3-3B, TUBGCP3, POLR1E, SKA2, TAF5, USP13, FBL, HMGB2, MTFR2, ATXN1L, BCL2L12, TAF5L, ID1, HELLS, TCERG1, C8orf88, BIRC5, RIMKLB, C6orf62, TRIM59, NUP35, OIP5, ARID1A, NUP107, KIF20B, LY6K, KIF20A, ID2, NUP54, TPM1, BUB1B, DPYD, TROAP, GEN1, ENOSF1, PPP1CC, METAP2, GAS2L3, LRRC34, ALG10, COL10A1, CENPO, CDC45, PURB, DUS4L, BARD1, C8orf33, LTAP1, TFDP1, RALGPS2, LMNB1, RCAN3, THAP12, TEAD4, SYNE3, SLC25A13, MAGOH, EXOSC10, PRMT3, LIN9, BORA, ALS2, PPP1R15B, RFC3, KIF22, TOMM40, HS3ST3A1, WBP11, CCNB2, TM4SF1, RAD18, TSR1, GUF1, DCK, PPIA, NR1D1, PATZ1, KNTC1, SUV39H1, NEK3, DTYMK, RNF126, SMG1, NRF1, RRM2, TMEM87A, RAD21, SLC6A15, FANCI, CEP57, NSMCE4A, LARP1B, CCNA2, NREP, R3HCC1, RBM15, H4C3, HMGXB4, GSTCD, RRP15, CCDC18, TMEM65, FAM241A, SGO2, TNFRSF11A, CKAP5, POGK, SIRT1, CDC7, TTF2, CENPK, SMC4, YTHDC1, S100A10, C17orf75, RIF1, ANKHD1, GPSM2, H1-10, ANP32A, DHX33, F2R, MED6, U2SURP, CHN1, FTSJ1, CDC20, SNRNP200, VANGL1, ZBTB10, SUN2, TFAM, DLX1, TRMT5, ANLN, MRTO4, CIT, RACGAP1, HJURP, PDS5B, UHRF1, RUMY2, SLC8A1, LRRC58, MTMR6, CNTLN, ILF3, RBBP9, INO80E, MCM10, DEPDC1B, PPP1R18, PBRM1, CHD1, POLR3G, ZNF655, ABCE1, PLK4, EPHA5, HNRNPDL, DDX39A, CIP2A, MTMR2, KNL1, TMPO, TACC3, KIF14, BCCIP, SAPCD2, NUF2, CEP55, ZBTB2, GLI3, ARL6IP1, DUSP12, IQGAP3, RBMX, RTN4IP1, TEAD1, NUP188, MBNL3, MTHFD2L, RBBP4, COX20, KNSTRN, FAM76B, PLK1, ITCH, BRCA2, UBAP2L, ODC1, ZNF280D, ZNF22, HMMR, SSRP1, AHNAK, TCF19, SOCS3, CPNE2, TAF9B, NOL12, TRA2B, APOBEC3A, EXOSC8, TNC, COMMD2, TWIST1, CKAP2, MPHOSPH9, PRXL2C, SHISAL1, GINS3, ING3, KIF18A, ORC6, MDM4, H2AZ2, CCDC34, MIS18A, CENPM, TRMU, CTDSPL2, WDR76, FOXF2, HAUS1, MRPL42, CSNK2A2, ZCCHC14, PRR11, DAZAP1, BUB1, CDCA3, EPC1, PSMD11, UCP2, TMEM43, BRIP1, CDT1, NGEF, KIFC1, DDX18, SGO1, ARHGAP19, CENPQ, SRSF3, BLM, NHSL1, H2AX, ALG13, UNK, NUP155, DHFR, JADE1, WDR20, TCF12, PSMB2, EXO1, SLC43A3, CHAF1A, ANKRD13C, MIF4GD, HASPIN, CKAP2L, C4orf46, EBNA1BP2, PTBP1, AIFM2, CMSS1, TMED3, HSPA14, NASP, SOCS6, PBK, VRK1, PCGF6, PNPT1, PTBP2, NOLC1, N4BP2, KLHL7, KIF4A, DDIAS, RAD51, ABCF2, ABHD13, G3BP1, MKI67, TCOF1, PIMREG, FIP1L1, RALBP1, PHF19, SNRPD1, CCNB1, NDC80, CCNF, RCC1, DBF4B, KHDRBS1, CENPE, HOXA3, POMK, RHNO1, MYBL2, SRSF2, PDIK1L, EFNB3, SLC36A4, CCDC88A, HMGB1, SAV1, PER2, SPDL1, PRPF31, RAD54B, KMT5B, RFLNB, ALG10B, SLK, CEP128, SMC3, HNRNPA3, PSIP1, UBE2T, LRR1, CENPL, GSPT1, UBE2C, KIF13A, RPL39L, GMNN, SNX5, CPAP, HAUS2, BRCA1, DNAJC9, PGBD1, BEND7, ESCO2, NOP16, TRIP13, TDP1, MAPKAPK5, EPHB1, SUV39H2, TPX2, EXOSC2, DPH6, NCAPG, GINS2, NUP160, GTSE1, PLPP3, DKC1, GPATCH4, SENP1, NRAS, NUFIP1, NUDT3, SMC2, AMMECR1, DDX46, COQ2, GTF2H2C, CDC25C, TK1, CELF1, STIL, SPC25, MAP3K2, CCDC86, PPIH, LUC7L3, HMGN5, SPC24, FUS, NCAPD2, DNA2, HDGFL3, RNFT2, NEIL3, RP9, CDC25A, DLX2, ATP5F1E, PAK1IP1, CCDC138, NDC1, AGPAT5, PA2G4, MELK, CCDC59, CEP68, SETD2, ZWILCH, HOXA7, ORC1, CDKN3, DLGAP5, GINS4, LBR, KIF18B, NUDT21, TRAIP, PUS7, SKA3, SNRPB, HAUS8, COLEC12, TMEM70, HAS2, DCPS, CDK1, KIF11, KIF2C, PTTG1, STMN1, UBE2K, NHLRC2, CBX5, ZNF639, ALYREF, LYAR, ARHGAP11B, TERF2
Column: 41598_2021_1012_MOESM2_ESM.xlsx-Supplementary_Table_1-Unnamed_1
Caption: of p53 target genes, whereas expression of target genes of the DREAM, RB-E2F, and MMB-FOXM**1**  Supplementary Table 1

Genes (510): KRT34, KCNJ2, LIPG, TMEFF2, GCLC, PSG1, LAYN, DDX60L, GABARAPL1, CD36, COXFA4L3, SRPX, LAMA4, GCH1, CTSK, AK4, FBXO32, TIMP1, FLRT2, FBXO22, P2RX5, QPRT, SLC5A3, TRNP1, YPEL5, CREG1, LNPEP, PARP14, IFIT2, BOD1L1, PANK1, FABP4, DNAI3, ARMC9, CCDC148, MAN1C1, NRG1, TGFBR2, ERMN, COL4A4, EXT1, CES2, IL1B, STX12, USP53, SP110, BACE2, FOLR3, PIERCE2, HSD11B1, MGARP, JCAD, RSRP1, LRRC17, PSG3, TAF13, SLC40A1, P4HA3, ISG15, PLAT, GOPC, CDH10, SNCA, DNAJB4, FAM3C, RCBTB2, GAMT, VEPH1, CCL26, KRTAP1-5, CPA4, CASP1, SEC14L2, H2AJ, MSRB2, AOX1, MFGE8, SYNGR2, MFAP5, BMP2, APLP2, PSG4, YPEL3, ZNF846, BLNK, TRIM13, ABAT, LACC1, RSPO3, GALNT7, H4C8, SLC17A5, MINDY2, LTBP3, ASAH1, TSC22D2, KITLG, ENDOD1, MANBA, TMEM47, STAT2, MR1, SLFN5, SVEP1, TXNIP, XG, OPTN, PAM, NMT2, SUGCT, DMD, FBN2, SPP1, SESN3, CCL2, DGKA, SAMD9L, FBXL16, ASPA, ANXA4, PMEPA1, BCHE, EPDR1, SAT1, SIAE, FAM110B, CD46, CERCAM, RNF128, SPATA7, ITGB5, NR3C2, GPR87, CLCA2, IL1A, SYNPO2, YPEL2, PSG9, TMEM35A, SERF2, CSGALNACT1, HMOX1, GSN, SLC1A1, SEL1L3, MAN1A1, C3, GSDME, GALNT5, IVNS1ABP, PSTPIP2, IFIH1, BTG2, NPTXR, BICD1, NEFL, SFRP4, FAM8A1, FTH1, SAP18, HMCN1, LIF, SERPINB7, TCTA, NEK10, CD82, PIGV, TP53INP2, FEZ1, TP53INP1, PPP4R4, DAB2, HECW2, DTNA, GPRC5B, AK5, PAPPA, FN1, DRAM1, RORA, PSG5, PREPL, SULF2, CYB5R1, DNAJB9, VAMP1, LMCD1, CMBL, GNPTAB, ANGPTL4, CLIP4, KRTAP4-12, CSF2, NADSYN1, FAM13C, DEPTOR, CYP2U1, RCAN1, ESM1, CCPG1, MDM2, SCD5, GSAP, PAMR1, PLXNA3, SLC25A45, TP53I3, ADAM23, CLN8, PDGFD, CREB3, RGS4, KCNC4, WIPI1, PBXIP1, EDEM2, VAMP5, TMEM187, C11orf96, CRYAB, SIL1, AP1S1, FANK1, MRAP2, CPE, CASTOR1, PLA2G15, PIK3R3, WFS1, APP, CARD6, MACIR, IDS, GLIPR1, PVR, VPS53, STEAP1, ALDH6A1, ADIRF, RTN1, ENPP4, ELMOD1, OSR1, METRN, DCLK1, SLC67A1, STAT1, EFEMP2, ANKRD29, MAGED4B, NSG1, UST, IGFBP4, ABHD12, ASPH, SQSTM1, SCN2A, BAMBI, IL32, FUCA1, ATP6V0D2, ITGA2, TGM2, DHRS7, GLRX, ABI3BP, KANK1, IGFBP5, EDNRA, ABCA8, GNPTG, GLA, TSPAN13, SHFL, RGS7, PPARA, MYOZ2, GALNT15, FADS3, ALCAM, PRNP, IL13RA2, CLN5, CLDN1, C11orf87, EPS8L2, B4GALT7, PLSCR4, FAS, IRF1, NTN4, CPQ, ROR1, CYFIP2, RAB27B, OSTM1, RPS27L, NIPAL2, TFPI, ARMCX3, CSTA, TENT5C, MAP1A, TGFA, GALNS, IL33, PLA2G4C, PTPRR, ATP6V0E1, KLHL24, MOXD1, APOBEC3C, TTC14, PRSS12, RIGI, CPED1, MGAM, GPC1, DHRS2, LOX, NFKBIZ, LDAF1, MMP12, DYNLL2, AIG1, ANKRD6, GLRB, VSIR, CNTN3, RUNX1, PLPP1, COL4A5, DHRS3, FDXR, MAMDC2, RGS2, RRM2B, AMPD3, ACKR4, GLMP, MAP2, TMEM255A, ANTXR1, CPEB2, PDE5A, ANKRA2, FCRLA, SLC16A4, PLA2G4A, POLH, PLCB4, NFASC, ITFG1, APOL2, CAT, POLD4, CCDC30, FAM171B, JAG1, TNFRSF10B, CD200, PLD5, STAU2, PLTP, RDH10, ACYP2, ARID5B, GBP3, NIPAL3, LRPAP1, LIPA, PRICKLE1, MIMS2, MCC, STOX2, RSPH3, EXT2, MYO10, RGS5, AFF1, NOL4L, PCYOX1L, ELP2, CEBPD, SERPING1, DNASE1L1, CYBRD1, SESN1, CYP3A7, TNS3, SLC14A1, F8, GPR137B, LY96, PLIN2, KRT15, TSPAN10, FRY, AKR1B10, TNFAIP3, PTPN22, GREB1, DCBLD2, SEC22B, NHLRC3, LAMA3, TPP1, SLC9A7, PLXDC2, FOXP2, ATP2C1, CTSB, GLS, PCDH7, TMEM68, SLC22A15, GM2A, SPATA18, CAVIN2, H2BC5, NABP1, NEDD4L, IL6, MXD4, CDH11, SCD, AKR1C3, SEMA3E, GHR, DPM3, NATD1, TNFSF4, RRAD, MPC2, LACTB, RGS7BP, ADAMTSL1, CLU, ARHGAP24, LRP10, ARRDC4, CYP3A7-CYP3A51P, MPZL1, FGF2, CDKN1A, PURA, ERAP2, ENC1, MAN2B2, LAMP2, ERGIC1, SLC35F5, CEACAM1, H2BC21, DUSP6, STX4, MAB21L1, CDH6, ANGPT1, GPR155, ZMAT3, LOXL4, OSBPL3, DSEL, ATP10D, ST3GAL6, ADAMTS12, ENPP5, PLPP4, CTTN, KDELR3, NRCAM, LCE1B, MAP3K8, PSG7, CD24, KCTD12, DRAXIN, ERCC6, KRTAP1-3, ME1, PIK3IP1, ITGBL1, CCL20, GRIA3, FBN1, NAPEPLD, AKR1C1, DAPK1, SFRP1, APLP1, PRUNE2, EPG5, STEAP2, COL8A1, ARHGAP22, ANKRD37, CD59, BIRC3, HSPB8, HS2ST1, GDF15, VWA8, FLRT3, ZNF432, CTSZ, PTGER3, TNFSF13B, KRTAP3-2, ZBTB1
Column: 41598_2021_1012_MOESM2_ESM.xlsx-Supplementary_Table_1-Unnamed_8
Caption: of p53 target genes, whereas expression of target genes of the DREAM, RB-E2F, and MMB-FOXM**1**  Supplementary Table 1

Genes (513): CCDC30, CERCAM, PSG3, AK5, IGFBP5, POLD4, HS2ST1, P2RX5, MANBA, GNPTG, GLIPR1, AIG1, TXNIP, SCD5, PLA2G15, NRCAM, TPP1, ENPP5, RSRP1, TMEM187, CLDN1, COXFA4L3, GRIA3, H4C8, MACIR, CLIP4, MAN2B2, ARID5B, IGFBP4, BACE2, GABARAPL1, PIK3R3, MSRB2, ATP10D, STOX2, MIMS2, KDELR3, LAYN, MAB21L1, PRNP, NR3C2, ELP2, GLS, PLA2G4C, TMEM47, TNFAIP3, MAN1C1, LRP10, GLRB, OPTN, OSBPL3, PSG9, CLN5, USP53, SLC17A5, TENT5C, SUGCT, ARHGAP22, CREG1, CYB5R1, MDM2, PLXNA3, NEK10, KCNJ2, DRAM1, C1GALT1C1, GPRC5B, CTTN, COL4A5, HECW2, CYP3A7-CYP3A51P, KCTD12, GSAP, CLCA2, CAVIN2, CRYAB, ASAH1, DGKA, MOXD1, RCAN1, TP53INP2, AKR1B10, TSC22D2, PVR, ABHD12, TGFA, SEC22B, DRAXIN, LY96, CD36, CREB3, FBN2, VAMP1, FAS, RGS2, SP110, ZNF432, CCL20, CCL2, CSGALNACT1, IVNS1ABP, LIF, BIRC3, AKR1C1, SCD, AKR1C3, RGS7BP, PSG1, SPATA18, TMEM255A, NOL4L, TNS3, KITLG, VAMP5, GLRX, SEMA3E, APOL2, RGS7, KRTAP3-2, XG, TP53I3, RGS4, SEL1L3, MAN1A1, GOPC, SQSTM1, IL13RA2, LAMP2, EXT1, CPQ, NRG1, TNFRSF10B, QPRT, LRPAP1, TFPI, ENC1, SLC22A15, COL4A4, ASPA, DCBLD2, MINDY2, GBP3, PTPN22, NIPAL3, PLIN2, SPP1, PLA2G4A, ANGPTL4, PURA, LOXL4, GNPTAB, NATD1, LTBP3, TIMP1, FN1, CYBRD1, GSDME, PCYOX1L, CTSZ, COL8A1, BCHE, NEDD4L, FANK1, TCTA, VEPH1, PARP14, PLPP4, CYFIP2, APLP2, FOLR3, EPG5, ADAMTSL1, CNTN3, TP53INP1, CDH10, B4GALT7, RUNX1, MXD4, HMOX1, OSR1, LCE1B, ZBTB1, ARMC9, FGF2, GCH1, LAMA4, TAF13, AMPD3, KANK1, DPM3, F8, CD82, MGARP, KRTAP1-5, CD24, CSF2, DAPK1, STAT1, MMP12, YPEL2, ERCC6, RPS27L, HSPB8, CPEB2, CEBPD, NTN4, TMEM35A, ACKR4, NIPAL2, ANKRD29, ITFG1, NPTXR, NMT2, AK4, ANGPT1, CD59, PDE5A, WIPI1, ATP2C1, IFIH1, CES2, PLAT, CLN8, RNF128, PCDH7, ACYP2, SLC35F5, MPC2, HSD11B1, SULF2, VWA8, CLU, RGS5, SLC40A1, FBXO22, NFASC, SLC14A1, APOBEC3C, GM2A, MFAP5, KRTAP4-12, TRNP1, SYNGR2, DHRS7, TSPAN13, GALNT15, SESN1, PSG7, GSN, LDAF1, IL1B, UST, NADSYN1, ADAMTS12, FADS3, MAP3K8, SPATA7, GREB1, GLA, DNASE1L1, EDNRA, TMEM68, PPP4R4, ROR1, AOX1, SFRP4, FOXP2, LMCD1, PPARA, CARD6, GALNT7, SIAE, RDH10, RSPO3, CPA4, SERPING1, DCLK1, PAM, SRPX, PAMR1, SAP18, FLRT3, NSG1, STAU2, CYP2U1, PLSCR4, STX12, PANK1, MAP2, FAM3C, KRT15, FRY, AP1S1, CTSB, EPS8L2, KRT34, FAM110B, WFS1, SHFL, C11orf96, ANKRD6, ALDH6A1, RCBTB2, SCN2A, BLNK, DNAJB4, ATP6V0D2, ADAM23, SLC5A3, ANKRD37, C11orf87, H2BC21, ITGA2, VPS53, FCRLA, JAG1, SERPINB7, DTNA, FBXO32, DYNLL2, GALNS, SLC1A1, DHRS3, NHLRC3, APLP1, ASPH, GDF15, GPR87, SLC67A1, SLC9A7, ERAP2, LAMA3, YPEL3, CD200, MAGED4B, RAB27B, CCDC148, ATP6V0E1, EDEM2, ERGIC1, TNFSF4, SNCA, H2AJ, IFIT2, PTGER3, STEAP2, RORA, PRSS12, SLFN5, EXT2, EPDR1, ANKRA2, SLC16A4, SOD2, ST3GAL6, FBN1, FABP4, PLXDC2, PMEPA1, ZNF846, TSPAN10, FEZ1, JCAD, IL6, PBXIP1, ITGBL1, STAT2, DSEL, LOX, FAM171B, SIL1, CDH11, ABI3BP, GAMT, VSIR, FDXR, TMEFF2, FAM8A1, MAMDC2, ENDOD1, DNAI3, KRTAP1-3, IL1A, CPED1, BAMBI, ELMOD1, AFF1, BICD1, PLD5, SYNPO2, MR1, BTG2, CSTA, PLCB4, SERF2, TRIM13, MPZL1, ARMCX3, DEPTOR, PSG4, METRN, IRF1, SAT1, LRRC17, TNFSF13B, ME1, MYOZ2, ANTXR1, GLMP, CD46, KLHL24, FBXL16, NAPEPLD, ARRDC4, C3, NEFL, IL33, PIK3IP1, RSPH3, CDH6, KCNC4, HMCN1, BOD1L1, GPR137B, MRAP2, APP, TGFBR2, FUCA1, SAMD9L, P4HA3, LIPA, TGM2, GHR, ADIRF, CAT, DNAJB9, ENPP4, PTPRR, RRM2B, BMP2, DHRS2, IL32, ESM1, OSTM1, RRAD, CMBL, IDS, RIGI, NABP1, GALNT5, LACTB, SLC25A45, FAM13C, CASP1, ALCAM, SESN3, PSG5, ERMN, FLRT2, GPR155, PSTPIP2, H2AC18, PLPP1, RTN1, POLH, PIERCE2, CYP3A7, PIGV, ISG15, PREPL, SFRP1, GPC1, PLTP, GCLC, PRICKLE1, FTH1, ABCA8, PDGFD, TTC14, MCC, ARHGAP24, CDKN1A, MFGE8, EFEMP2, DMD, DDX60L, PAPPA, YPEL5, STEAP1, CASTOR1, STX4, LACC1, LIPG, MAP1A, CPE, SEC14L2, NFKBIZ, MYO10, DUSP6, MGAM, CTSK, DAB2, H2BC5, PRUNE2, SVEP1, CCL26, CCPG1, ABAT, LNPEP, ITGB5, CEACAM1, ANXA4, ZMAT3
Column: 41598_2021_1012_MOESM2_ESM.xlsx-Supplementary_Table_1-Unnamed_9
Caption: of p53 target genes, whereas expression of target genes of the DREAM, RB-E2F, and MMB-FOXM**1**  Supplementary Table 1

Paper: PMC8563780
